Paper: PMC9873981 (part 6 of 20)
Gene lists read by software from the paper's tables and supplementary files (Rummagene). Names were converted to human gene symbols, whatever the organism studied; row order is not kept.

Column: mmc6.xlsx-BrM82-gene
Genes (2065): AAAS, AAMP, AARS1, AARSD1, ABCA7, ABCC8, ABHD15, ABHD17A, ABHD8, ABRAXAS2, ACADS, ACBD3, ACBD4, ACP1, ACR, ACRBP, ACTB, ACTL6B, ACTL8, ACTN4, ACTR10, ACYP1, ADAM10, ADAM8, ADAMTS10, ADAMTS4, ADAMTSL4, ADAT3, ADCY8, ADD1, ADGRA1, ADGRB1, ADGRE1, ADGRE5, ADGRL1, ADI1, ADK, ADORA2B, ADPRS, AFF4, AGAP9, AGBL2, AGER, AGFG2, AGO1, AGO3, AGO4, AGPAT1, AHNAK, AIMP2, AKAP17A, AKAP5, AKAP8, AKAP8L, AKR1A1, ALAS2, ALDH16A1, ALDH2, ALDH7A1, ALDOA, ALKAL2, ALKBH4, ALKBH7, ALLC, ALOX15, ALOXE3, AMHR2, AMMECR1L, AMN1, AMT, ANAPC16, ANAPC5, ANAPC7, ANGPT4, ANGPTL4, ANGPTL6, ANKFY1, ANKK1, ANKLE1, ANKRD12, ANKRD13A, ANKRD13B, ANKRD24, ANKRD42, ANKRD61, ANO8, ANP32E, ANXA2R, AP1G1, AP1M1, AP1M2, AP3D1, AP3M1, AP3M2, AP4M1, AP4S1, AP5B1, APEX2, APH1A, APOA2, APOBR, APOD, APOF, APOL1, APOL2, APOO, AQP1, AQP12B, ARF4, ARF6, ARFGAP1, ARHGAP27, ARHGAP35, ARHGAP36, ARHGAP45, ARHGEF16, ARHGEF18, ARHGEF2, ARHGEF35, ARID3A, ARID4A, ARID4B, ARIH2, ARL17A, ARL17B, ARL2BP, ARMC12, ARMC7, ARNT, ARPC1B, ARPC2, ARPC3, ARRB2, ARRDC2, ARRDC5, ASCC1, ASH1L, ASH2L, ASL, ASMT, ASMTL, ASXL2, ATAD1, ATAD5, ATCAY, ATF7IP, ATG13, ATG16L2, ATG4D, ATL3, ATP11B, ATP1B2, ATP2A2, ATP2B3, ATP4B, ATP5F1B, ATP5F1D, ATP5IF1, ATP5PD, ATP5PF, ATP6AP2, ATP6V0E1, ATP6V1G2, ATP6V1G3, ATRX, ATXN1L, AXL, AZU1, B3GAT1, B3GAT3, B3GNT3, B4GALT3, BABAM1, BAG3, BAG4, BAZ1A, BAZ2A, BBIP1, BCAT2, BCL2A1, BGN, BHLHA9, BICRAL, BIK, BIRC7, BLM, BLMH, BOLA2, BOLA2-SMG1P6, BOLA2B, BORCS6, BORCS7, BPTF, BRAP, BRD2, BRD8, BRINP2, BRK1, BRME1, BSCL2, BST2, BTBD2, BTG1, BTN1A1, BTN2A1, BTNL2, BTNL8, BUD23, BUD31, BYSL, BZW1, C10orf62, C11orf68, C11orf86, C11orf98, C12orf76, C16orf78, C19orf53, C1QTNF4, C1QTNF8, C1orf54, C1orf94, C2orf42, C3orf62, C5orf24, C6orf15, C9orf78, CA11, CA14, CABP1, CACNA1B, CACNA1C, CACNG6, CACNG7, CACNG8, CAMKK2, CAMLG, CANX, CAP1, CAPN1, CAPN10, CAPN12, CAPN5, CAPZA2, CASP10, CASTOR2, CATIP, CATSPERH, CAVIN1, CBARP, CBX3, CBY3, CC2D1A, CCAR1, CCDC117, CCDC120, CCDC124, CCDC163, CCDC17, CCDC200, CCDC43, CCDC62, CCDC66, CCDC85B, CCDC88A, CCDC97, CCER2, CCHCR1, CCIN, CCL1, CCL13, CCL26, CCZ1, CD2BP2, CD68, CD69, CD70, CDC123, CDC23, CDC25C, CDC37, CDC42EP2, CDC42SE2, CDCA5, CDH1, CDK11A, CDK12, CDK2AP1, CDK3, CDKL3, CDKN1C, CDKN2D, CDSN, CELA3A, CELA3B, CELF4, CENPL, CENPS, CENPS-CORT, CEP19, CEP68, CEP76, CEP95, CEP97, CERS2, CERS4, CERS5, CETN2, CETP, CFAP141, CFAP46, CFAP99, CFD, CFL1, CFL2, CFLAR, CGAS, CHAMP1, CHD4, CHKA, CHP1, CHRNA6, CHRNB3, CHST12, CIART, CIB1, CIB3, CKM, CLDN4, CLEC12B, CLEC2D, CLEC7A, CLHC1, CLIP1, CLK1, CLN3, CLPP, CLSTN1, CLTA, CLTC, CLTCL1, CMTM5, CNBP, CNIH4, CNPY4, CNR2, COA7, COL20A1, COL6A1, COL8A2, COL9A2, COLEC11, COMMD3, COPRS, COPS2, COPS4, COPS6, COQ10B, COQ5, CORO1A, CORO6, CORT, COTL1, COX20, COX5A, COX6A1, CPNE1, CRB3, CRCP, CRCT1, CREB3L3, CREB3L4, CREBBP, CREBRF, CRELD1, CRHR2, CRIP1, CRLF3, CRTC2, CRTC3, CRX, CRYBA1, CRYZL1, CSAG1, CSAG3, CSDC2, CSE1L, CSF2RA, CSKMT, CSNK1G1, CSNK1G2, CST3, CST9, CSTF3, CT45A1, CT45A3, CT55, CTAGE15, CTAGE4, CTAGE6, CTAGE8, CTDSP1, CTDSPL2, CTNNA2, CTNNBIP1, CTSK, CTSS, CTSW, CTXND1, CTXND2, CWH43, CXCL16, CXorf38, CXorf58, CYP17A1, CYP2E1, CYP2S1, CYTH2, CYTH3, CYTIP, DAP3, DAPK3, DARS2, DBP, DCAF12, DCAKD, DCANP1, DCTN4, DCTPP1, DDA1, DDHD2, DDIT4, DDX21, DDX27, DDX39A, DDX39B, DDX3X, DDX43, DDX46, DDX5, DDX56, DEDD, DEFA1, DEFA1B, DEFA3, DEFA4, DEFA6, DEGS1, DENND10, DENND1C, DENND4B, DENND4C, DENND5A, DENND6A, DENR, DERL3, DES, DGCR2, DGKA, DHTKD1, DHX40, DIMT1, DIP2C, DLG4, DLGAP2, DMBT1, DMC1, DMRTC1, DMRTC1B, DMXL1, DNA2, DNAAF10, DNAH12, DNAI4, DNAJB1, DNAJB12, DNAJB7, DNAJC25, DNAJC25-GNG10, DNAJC28, DNAJC30, DNAJC8, DNM2, DNMT1, DOC2A, DOC2B, DONSON, DPF2, DPPA5, DPY30, DRAP1, DRD2, DRD5, DRG1, DSN1, DUSP22, DUX4, DYNC1H1, DYNC2I2, DYNLL1, DYNLT2, DYNLT2B, EAPP, EBI3, ECH1, ECHDC2, ECM1, EEF1A1, EEF1AKMT2, EEF1G, EEF2, EEF2K, EFEMP2, EFNB1, EFS, EGFL8, EGR1, EIF2AK1, EIF2B2, EIF2S3, EIF3A, EIF3B, EIF3C, EIF3CL, EIF3G, EIF3J, EIF4A1, EIF4A2, EIF4ENIF1, EIF4G3, EIF4H, EIF5, ELANE, ELAVL2, ELF1, ELF2, ELOA, EMC3, EMC4, EMC7, EML2, EML3, EMX2, ENSA, EP300, EPO, EPS8L1, ERBB3, ERBIN, ERCC1, ERCC2, ERICH1, ERMARD, ERMN, ERO1A, ERP29, ESPL1, ESS2, ESYT1, ETFBKMT, ETV3, ETV3L, EVPL, EXD1, EXOC3, EXOSC6, FAAP24, FAHD1, FAM120B, FAM135B, FAM177A1, FAM180B, FAM193A, FAM20C, FAM216A, FAM219B, FAM220A, FAM236A, FAM236B, FAM236C, FAM236D, FAM32A, FAM53C, FAM76A, FAM86B1, FANCD2, FANCD2OS, FANCM, FAU, FBLIM1, FBRS, FBXL18, FBXL20, FBXL22, FBXL3, FBXO24, FBXO25, FBXO28, FBXO45, FCER1G, FCGRT, FCHO1, FDPS, FDX2, FEM1A, FGF21, FGFR4, FIBP, FIMP1, FKBP3, FKBP5, FKRP, FLT3LG, FMNL1, FNBP4, FOS, FOSB, FOSL1, FOXK2, FOXL3, FOXP3, FRG2, FRG2B, FRMD8, FSCN1, FUCA1, FUS, FUT1, FUT2, FXR2, G6PC3, GABPA, GABPB1, GADD45B, GAGE10, GAGE12J, GAGE13, GAGE2D, GAGE2E, GAGE8, GAL3ST4, GALE, GALM, GANAB, GAPDH, GART, GAS6, GATAD2B, GATC, GDF10, GDF2, GDF9, GDPD3, GDPGP1, GEMIN2, GEMIN6, GFRA1, GFRA3, GFY, GGA3, GGPS1, GGTLC2, GGTLC3, GHRHR, GIGYF1, GINM1, GIPC1, GIT1, GIT2, GJB1, GLB1L2, GLB1L3, GLIPR2, GLS2, GMCL1, GNA11, GNB1, GNB2, GNE, GNG10, GNG3, GOLGA1, GOLM2, GOLPH3, GOLPH3L, GON4L, GP6, GP9, GPBAR1, GPBP1L1, GPC2, GPKOW, GPN3, GPR160, GPR35, GPR4, GPSM3, GPX1, GPX4, GRB2, GRIK3, GRIN2D, GRIPAP1, GRK7, GRSF1, GRWD1, GSC2, GSK3B, GSPT1, GTF2F1, GTF2H2, GTF2H2C, GTF2H2C_2, GTF2I, GTF2IRD2, GTF2IRD2B, GTPBP3, GUSB, H1-8, H2AZ2, H3-3A, H3-5, H3Y2, HAPSTR1, HARBI1, HAUS2, HAUS6, HAUS7, HAX1, HBEGF, HCAR1, HCAR2, HCAR3, HCFC1, HDAC5, HECTD1, HERPUD1, HES7, HEXIM1, HEXIM2, HILPDA, HINT1, HK3, HLA-B, HLA-DMA, HLA-DMB, HLA-DOA, HLA-DRA, HLA-E, HMGB4, HMGCL, HMGN4, HNRNPA2B1, HNRNPH1, HNRNPH3, HNRNPK, HNRNPL, HNRNPLL, HNRNPM, HNRNPU, HNRNPUL1, HNRNPUL2, HOGA1, HORMAD1, HPS6, HSCB, HSD11B1L, HSD17B14, HSD3B2, HSDL2, HSH2D, HSPB1, HYCC2, ICAM1, ICAM3, ICAM4, ICAM5, IFFO1, IFI30, IFI35, IFI6, IFNAR1, IFNAR2, IFNGR2, IFT122, IFT81, IGSF21, IGSF22, IGSF9B, IHO1, IKZF1, IL10RB, IL12RB1, IL17RC, IL17RE, IL25, IL27, IL9R, ILF3, IMPDH1, INA, ING4, INO80, INPP5K, INSL3, INSL5, INSM2, INSR, INTS5, IPO7, IQCN, IQGAP1, IRAK1, IRX6, ISY1, ISY1-RAB43, ITGA6, ITGAL, ITGB1BP2, ITM2B, IZUMO1, IZUMO4, JAG2, JAK3, JAM2, JAM3, JPT1, JTB, JUND, KANSL1, KASH5, KAT5, KAT8, KATNA1, KATNBL1, KBTBD4, KCND1, KCNJ11, KCNJ14, KCNMB3, KCNN1, KCNQ3, KCTD2, KCTD20, KCTD7, KDM2B, KDM3B, KEAP1, KHDC3L, KHDC4, KHDRBS1, KHSRP, KIAA1958, KIAA2013, KIF11, KIF1A, KIF1B, KIF20A, KIF27, KIF3B, KIF3C, KIFBP, KISS1R, KLB, KLC3, KLF2, KLF6, KLHDC1, KLHDC10, KLHDC2, KLHDC9, KLHL15, KLHL17, KLHL27, KLHL34, KLHL36, KLLN, KLRF1, KMT2E, KMT5A, KNDC1, KNTC1, KPNA6, KRI1, KRTAP16-1, KRTAP17-1, KRTAP29-1, KRTAP4-1, KRTAP4-2, KRTAP4-3, KRTAP4-4, KRTAP4-5, KRTAP4-6, KRTAP9-1, KRTAP9-2, KRTAP9-3, KRTAP9-4, KRTAP9-6, KRTAP9-8, LACTB, LAMTOR4, LASP1, LASP1NB, LAT2, LATS1, LBHD1, LCE2C, LCE2D, LCE3A, LCE3B, LCE3C, LCE3D, LCE3E, LCE5A, LDB3, LDHA, LEAP2, LEFTY2, LGALS4, LGALS7, LGALS7B, LGALS9C, LIAS, LIMA1, LIN54, LIN9, LINC02210-CRHR1, LINGO3, LITAF, LKAAEAR1, LMNB2, LMTK3, LOC102723475, LOC102724197, LOC112694756, LONP1, LOXL1, LPA, LPAR5, LRCH4, LRFN2, LRIF1, LRRC14B, LRRC37A, LRRC37A2, LRRC37B, LRRC57, LRRC74B, LRRN4CL, LRWD1, LSM1, LSM14A, LSM4, LSM7, LTAP1, LTBP3, LYN, LYPLA2, LYRM7, LZIC, MAGEA12, MAGEA2, MAGEA2B, MAGEA3, MAGEA6, MAGT1, MAML1, MAMSTR, MAN2B1, MAP1S, MAP2K2, MAP3K12, MAP7D1, MAPK3, MAPKAPK5, MAPT, MARCHF2, MASP2, MAST3, MASTL, MATR3, MAVS, MBD4, MBLAC1, MCAT, MCCD1, MCL1, MCM7, MED1, MED11, MED16, MED18, MED20, MEGF6, MEGF9, MEIOB, MEIOC, MEMO1, MEPCE, METTL16, METTL27, METTL2B, METTL4, MGARP, MICA, MICB, MICOS13, MICU1, MIDN, MIF, MIF4GD, MILR1, MINDY2, MIP, MIXL1, MKNK2, MKRN2, MKRN2OS, MLEC, MLH3, MLXIPL, MMACHC, MMP23B, MMS19, MND1, MNT, MOB3A, MORN3, MORN4, MOSPD3, MPC1L, MPDU1, MPHOSPH8, MPHOSPH9, MPI, MPV17L2, MRI1, MRM2, MROH5, MRPL34, MRPL39, MRPL4, MRPL49, MRPS21, MRPS7, MSI1, MTA2, MTCH2, MTCL2, MTDH, MTHFD1, MTHFS, MTIF2, MTO1, MTRFR, MUC20, MUC21, MUC22, MUS81, MVB12A, MXD1, MYBL1, MYG1, MYH6, MYH7, MYH9, MYL11, MYO1C, MYO1F, MYOM2, MZB1, NAA15, NAA25, NAALADL1, NACA, NADK, NAIP, NALF2, NANOS1, NANOS3, NASP, NBN, NBR1, NCF1, NCR3LG1, NDC80, NDRG3, NDUFA3, NDUFB3, NDUFC1, NDUFS2, NDUFS3, NDUFV2, NEK9, NEMF, NETO2, NFAT5, NFE2L3, NFKBIB, NFS1, NGDN, NGRN, NHS, NICN1, NIF3L1, NIT1, NKAIN4, NLGN3, NLRC4, NME5, NMNAT1, NMRK2, NMT1, NOC2L, NOCT, NOL11, NONO, NOP14, NOP2, NOSIP, NOTCH4, NPAS1, NPBWR2, NPC1, NPEPPS, NPFF, NPIPB12, NPIPB13, NPIPB6, NPIPB8, NPIPB9, NPPB, NR1I3, NR2F6, NRBF2, NRROS, NSD1, NSD3, NT5C, NT5C2, NT5DC2, NTM, NTN5, NUCB1, NUDT1, NUDT14, NUDT5, NUFIP2, NUP210L, NUP43, NUP85, NUTM2B, NVL, NXF1, NXPE3, NYAP1, OAZ1, OCEL1, OCM, OGDH, OIP5, OLR1, OMP, OOEP, OPA3, OPCML, OPRL1, OR10AC1, OR10C1, OR11A1, OR11H1, OR11H2, OR12D1, OR12D2, OR12D3, OR14C36, OR14J1, OR1F1, OR2A1, OR2A14, OR2A2, OR2A42, OR2A7, OR2AK2, OR2AT4, OR2L2, OR2L5, OR2L8, OR2M7, OR2T1, OR2T12, OR2T33, OR2T4, OR2T6, OR2T7, OR4F15, OR4F17, OR4F5, OR4F6, OR4K1, OR4K15, OR4K2, OR4K3, OR4K5, OR4M1, OR4N2, OR4Q2, OR4Q3, OR5AU1, OR5V1, ORAI1, ORAI2, ORC2, OSBP, OSCAR, OSGIN2, OVOL1, P2RX4, P2RX6, P2RY11, P4HTM, PA2G4, PABPN1, PAIP2, PAK2, PANK2, PANX1, PATZ1, PBLD, PBX2, PCBD1, PCBP1, PCBP2, PCGF6, PCLAF, PCMTD2, PCOLCE, PCP4, PCSK6, PCYT1A, PDAP1, PDE12, PDE4A, PDE4C, PDK1, PDS5A, PEAK3, PECAM1, PER1, PERM1, PEX10, PFDN2, PFDN5, PFKFB1, PGBD4, PGD, PHACTR4, PHAX, PHC3, PHLDA2, PHLPP2, PI4K2A, PIANP, PIAS4, PICALM, PIGX, PIH1D1, PIK3AP1, PIK3CD, PIK3R2, PILRA, PILRB, PITHD1, PITPNA, PJA1, PKLR, PKN1, PKN3, PLA2G1B, PLAAT2, PLAAT3, PLAC8, PLAU, PLCD3, PLEKHA4, PLEKHB1, PLEKHM1, PLEKHN1, PLIN2, PLIN3, PLLP, PLPP5, PLPPR3, PLS3, PLVAP, PLXND1, PMM1, PMS2, PNKD, PNMA6E, PNN, PNO1, PODNL1, POLA2, POLG2, POLR1G, POLR2D, POLR2E, POLR2G, POLR2J, POLR2J3, POLR3H, POM121C, POP5, POP7, POTEB, POTEB2, POTEG, POTEH, POTEM, POU5F1, POU5F1B, POU6F1, PPAN, PPAN-P2RY11, PPIA, PPIL3, PPIL4, PPM1N, PPOX, PPP1CB, PPP1R13L, PPP1R15A, PPP1R35, PPP1R3F, PPP1R8, PPP2CA, PPP2R3C, PPP3R1, PPP4C, PPP6C, PPT1, PPT2, PPTC7, PRAF2, PRAM1, PRAME, PRAMEF10, PRAMEF2, PRAMEF27, PRAMEF4, PRAMEF6, PRAMEF7, PRDX1, PRDX3, PRDX4, PRH1-TAS2R14, PRH2, PRIMA1, PRKAR2A, PRKCI, PRORP, PRPF3, PRPF8, PRPH2, PRR12, PRR13, PRR14, PRRG2, PRRT3, PRRT4, PRSS2, PRSS36, PRSS58, PRSS8, PRTN3, PSG2, PSIP1, PSMA3, PSMB9, PSMG2, PSORS1C1, PSORS1C2, PSPC1, PSPN, PTAFR, PTBP1, PTBP3, PTEN, PTGER1, PTGES3, PTGES3L, PTGES3L-AARSD1, PTH2, PTP4A2, PTP4A3, PTPMT1, PTPN12, PTPN2, PTPN5, PTPRC, PTPRN2, PTRH2, PUM1, PURB, PUS10, PUS7, PVRIG, PXDN, PXT1, PYCARD, QNG1, QPRT, QTRT1, R3HDM4, RAB11B, RAB13, RAB1A, RAB2A, RAB3A, RAB42, RAB43, RAB5IF, RAB8A, RABEP1, RABEPK, RABGEF1, RABL2B, RAC1, RAD51C, RAD52, RAD9B, RAI2, RAP1B, RASA4, RASA4B, RASIP1, RAVER1, RBL1, RBM12, RBM22, RBM34, RBM39, RBM47, RBMS2, RBMX, RBP3, RBP7, RBX1, RC3H1, RC3H2, RCC1, RCC1L, RCN3, RDH13, REEP2, RELA, RENBP, RESF1, RFC1, RFC2, RFC4, RGS19, RGS2, RHO, RHOA, RHOD, RILP, RILPL1, RILPL2, RIMBP3, RINL, RIOK3, RIPK2, RIPOR1, RIT1, RLF, RMC1, RMI1, RNASEH1, RNASEH2C, RND2, RNF10, RNF168, RNF216, RNF34, RNF4, RNF5, RNF7, ROM1, ROMO1, RP9, RPA2, RPEL1, RPGRIP1, RPIA, RPL11, RPL13A, RPL18, RPL18A, RPL23, RPL26L1, RPL27, RPL36, RPL41, RPL9, RPN1, RPP21, RPP25, RPRD2, RPS11, RPS26, RPS27, RPS27A, RPS27L, RPS6KA1, RPS7, RRAGA, RRM2B, RSBN1L, RSL1D1, RSPO4, RSRC2, RTN2, RUFY1, RUFY2, RUFY3, RUNDC1, RUSC1, RXFP4, S1PR2, S1PR5, SAC3D1, SACK1D, SACK1E, SACK1F, SAE1, SAFB2, SAMD11, SAMHD1, SAP25, SAR1B, SARAF, SARS2, SAT1, SAT2, SBDS, SBNO1, SBNO2, SCAI, SCAMP4, SCARF1, SCIMP, SCML1, SCUBE1, SCYL1, SDE2, SEC23A, SEC24A, SEC61A2, SEMA4B, SENP3, SEPHS2, SEPTIN1, SERF1A, SERF1B, SERPINC1, SERPINF1, SERPINF2, SERTAD2, SESN2, SET, SETD3, SETDB1, SF3B1, SF3B5, SFPQ, SFT2D3, SFXN2, SFXN4, SGPP1, SGTA, SH2D3A, SH3YL1, SHBG, SHFL, SHROOM1, SIRT1, SIRT2, SIRT4, SIRT6, SKA2, SLA2, SLC11A1, SLC15A4, SLC16A5, SLC17A7, SLC1A5, SLC22A17, SLC23A1, SLC23A2, SLC24A3, SLC25A1, SLC25A15, SLC25A16, SLC25A17, SLC25A18, SLC25A19, SLC25A20, SLC25A23, SLC25A33, SLC25A34, SLC25A41, SLC25A45, SLC2A11, SLC30A6, SLC35A3, SLC39A1, SLC43A2, SLC44A2, SLC4A9, SLC5A5, SLC61A1, SLC67A1, SLC71A1, SLC75A1, SLC7A4, SLC9A8, SLTM, SLX1A, SLX1B, SMAP2, SMARCB1, SMCHD1, SMCO1, SMIM14, SMN1, SMN2, SMPDL3B, SMURF2, SNAP23, SNAPC3, SNN, SNRNP27, SNRNP35, SNTG2, SNU13, SNX32, SNX4, SNX6, SNX8, SON, SOS2, SOWAHA, SOX14, SOX15, SOX18, SP1, SP100, SP140L, SP7, SPACA4, SPACDR, SPAG4, SPANXB1, SPAST, SPATA19, SPDYC, SPDYE2, SPDYE2B, SPDYE3, SPDYE5, SPG11, SPG7, SPHK2, SPMIP10, SPN, SPPL2A, SPPL2B, SPPL3, SPRY3, SPRYD4, SPRYD7, SPTLC2, SRGN, SRP54, SRSF7, SRSF9, SSH2, SSTR5, ST13, ST20-MTHFS, ST6GAL2, STAG1, STAG2, STAG3, STAR, STARD3NL, STAT2, STAT3, STAU1, STH, STK11, STK17B, STK38, STRN3, STRN4, STX11, STX12, STX5, SULT1A1, SULT1A3, SULT1A4, SULT2A1, SULT2B1, SUMO2, SUZ12, SYCE1, SYNDIG1, SYT11, SYT12, SYVN1, TAF1, TAF12, TAF6, TAF6L, TANGO6, TAOK1, TARBP2, TARDBP, TARM1, TARP, TARS2, TAS2R14, TAS2R19, TAS2R20, TAS2R31, TAS2R41, TAS2R43, TAS2R46, TAS2R50, TASL, TASOR, TBC1D10B, TBC1D21, TBC1D3, TBC1D3C, TBC1D3E, TBCC, TBX6, TCEA1, TCEA2, TCF19, TCHP, TCP11L1, TCTA, TCTN1, TDRP, TEDC1, TEFM, TEKT2, TEN1, TET1, TET3, TFCP2, TFDP1, TFE3, TFPT, TFR2, TGIF2, TGIF2-RAB5IF, TGS1, THAP1, THEMIS2, TIA1, TICAM1, TIFAB, TIGD3, TIMELESS, TIMM13, TIMM8A, TINCR, TLCD2, TLCD3B, TLDC2, TLE2, TLE5, TLE6, TM4SF19, TM4SF5, TM7SF2, TMBIM1, TMCO2, TMED10, TMED4, TMEM106A, TMEM107, TMEM116, TMEM121, TMEM132E, TMEM160, TMEM179B, TMEM18, TMEM187, TMEM191B, TMEM201, TMEM202, TMEM221, TMEM223, TMEM248, TMEM255B, TMEM270, TMEM41B, TMEM50B, TMEM52B, TMEM68, TMEM69, TMEM82, TMEM86A, TMIGD1, TMPRSS9, TNFRSF10C, TNFRSF10D, TNFSF12, TNFSF12-TNFSF13, TNFSF13, TNFSF9, TOMM20, TOMM40L, TOR1AIP1, TP53, TP53I13, TP53TG3D, TPM3, TPM4, TPO, TPST1, TPTE, TRAFD1, TRAP1, TRAPPC14, TRAPPC3, TRAPPC6B, TRARG1, TREX2, TRIAP1, TRIM25, TRIM37, TRIM39, TRIM39-RPP21, TRIP4, TRNAU1AP, TRO, TRPM7, TSBP1, TSC22D4, TSLIG1, TSNARE1, TSPO, TSPY8, TSSK2, TTC12, TTC27, TTC9C, TTLL1, TTLL12, TTLL13, TUBA1A, TUBB4A, TUBB8B, TUBD1, TUBGCP2, TULP2, TUT1, TXNDC11, TYK2, UBAP1, UBAP2, UBAP2L, UBC, UBE2E1, UBE2G1, UBE2K, UBE2L5, UBE2R2, UBE2V1, UBE4B, UBR2, UBTD1, UBXN1, UBXN7, UFC1, UGDH, UIMC1, UNC119B, UNC13A, UPF3A, UPK3BL2, UQCC3, UQCC5, UQCRQ, USE1, USH1C, USHBP1, USP14, USP17L10, USP17L11, USP17L12, USP17L13, USP17L15, USP17L17, USP17L18, USP17L19, USP17L2, USP17L20, USP17L21, USP17L22, USP18, USP20, USP21, USP3, USP33, USP34, USP37, USP4, USP42, USP50, USP7, USP8, USP9X, UTF1, UTP6, VAMP2, VAMP7, VASP, VAT1, VAV1, VCL, VCPIP1, VCPKMT, VENTX, VHL, VIL1, VKORC1L1, VMO1, VMP1, VPS26A, VPS29, VPS37D, VPS45, VPS51, VSTM1, VXN, WBP1L, WDR11, WDR20, WDR33, WDR45, WDR45B, WDR53, WDR6, WDR81, WIZ, WNK1, WNK3, WNT8A, XBP1, XIAP, XK, XPNPEP3, XPO1, XRCC6, YIPF4, YJU2, YJU2B, YME1L1, YPEL3, ZBTB26, ZBTB3, ZBTB37, ZBTB6, ZBTB7A, ZBTB8A, ZBTB8B, ZC2HC1C, ZC3H10, ZC3H4, ZC3H7A, ZCCHC8, ZCWPW1, ZDHHC12, ZEB2, ZER1, ZFP14, ZFP82, ZFP92, ZFPL1, ZFR2, ZGLP1, ZMIZ2, ZMPSTE24, ZMYM1, ZMYM2, ZMYM3, ZMYM4, ZMYM5, ZMYND15, ZMYND8, ZNF121, ZNF148, ZNF157, ZNF213, ZNF217, ZNF260, ZNF275, ZNF280A, ZNF280B, ZNF3, ZNF346, ZNF382, ZNF384, ZNF414, ZNF426, ZNF430, ZNF431, ZNF461, ZNF48, ZNF490, ZNF529, ZNF540, ZNF555, ZNF556, ZNF557, ZNF560, ZNF561, ZNF564, ZNF566, ZNF567, ZNF57, ZNF571, ZNF609, ZNF66, ZNF688, ZNF689, ZNF708, ZNF709, ZNF713, ZNF714, ZNF737, ZNF747, ZNF764, ZNF768, ZNF77, ZNF771, ZNF774, ZNF785, ZNF791, ZNF816, ZNF816-ZNF321P, ZNF821, ZNHIT2, ZSCAN21, ZSWIM4, ZYG11A, ZYG11B
